Gene lists read by software from the paper's tables and supplementary files (Rummagene). Names were converted to human gene symbols, whatever the organism studied; row order is not kept.

Genes (6): A1BG AMBP AZGP1 CD59 CLEC3B SERPINA1
Column: 12933_2016_Article_331.nxml--Gene_name
Caption: six proteins significantly altered: α-1-B glycoprotein, α-1 antitrypsin (AAT or SERPINA1), tetranectin (TNA or CLEC**3**)  Proteins significantly altered (DIGE, discovery phase) in response to different albuminuria development or progressionA1BGAATTNAAMBPCD59AZGP1

Paper: PMC4715311
